Paper: PMC13510752
Gene lists read by software from the paper's tables and supplementary files (Rummagene). Names were converted to human gene symbols, whatever the organism studied; row order is not kept.

Column: v1.xml-Table_1-Molecule
Genes (8): GPR37, HMGB1, HNF1A, IGF2BP3, NEDD4L, RAD18, RFC4, USP14
